Paper: PMC6546744 (part 10 of 11)
Gene lists read by software from the paper's tables and supplementary files (Rummagene). Names were converted to human gene symbols, whatever the organism studied; row order is not kept.

Column: 41467_2019_10307_MOESM5_ESM.xlsx-D458andD283-Unnamed_100
Caption: Across both lines, the essential genes exploited by BETi were enriched for members of **3**  Supplementary Data 3
Genes (13): PSMD8, UMPS, PPP2R1B, RPL9, NUP85, IFNB1, PCNA, PSME2, CUL1, PSMB7, EIF3B, PLK1, SLC24A2

Column: 41467_2019_10307_MOESM5_ESM.xlsx-D458andD283-Unnamed_101
Caption: Across both lines, the essential genes exploited by BETi were enriched for members of **3**  Supplementary Data 3
Genes (13): PPP2R5A, EIF3C, IFNG, NUP88, PRKDC, PSME4, PSMD9, PLK1, UPB1, RPLP0, SLC24A3, DBF4, PSMB8

Column: 41467_2019_10307_MOESM5_ESM.xlsx-D458andD283-Unnamed_102
Caption: Across both lines, the essential genes exploited by BETi were enriched for members of **3**  Supplementary Data 3
Genes (13): PTTG1, PSMF1, SLC24A4, IFNGR1, DCTN1, NUP93, RPLP1, PSMB9, UPP1, PPP2R5B, PMF1, EIF3D, PSME1

Column: 41467_2019_10307_MOESM5_ESM.xlsx-D458andD283-Unnamed_103
Caption: Across both lines, the essential genes exploited by BETi were enriched for members of **3**  Supplementary Data 3
Genes (14): DCTN2, RB1, POLA1, PPP2R5C, UPP2, PTTG2, EIF3E, PSME2, IFNGR2, MAPK3, NUP58, PSMC1, SLC24A5, RPLP2

Column: 41467_2019_10307_MOESM5_ESM.xlsx-D458andD283-Unnamed_104
Caption: Across both lines, the essential genes exploited by BETi were enriched for members of **3**  Supplementary Data 3
Genes (14): RAD21, IKBKB, PSMF1, NUP42, RFC2, MT2A, DCTN3, RPS10, EIF3F, PPP2R5D, POLA2, PSMC2, UPRT, SLC8B1

Column: 41467_2019_10307_MOESM5_ESM.xlsx-D458andD283-Unnamed_105
Caption: Across both lines, the essential genes exploited by BETi were enriched for members of **3**  Supplementary Data 3
Genes (11): PSMC3, RB1, SLC25A10, IKBKG, MX1, RFC3, POLD1, PABPC1, POLR1H, DHFR, PPP2R5E

Column: 41467_2019_10307_MOESM5_ESM.xlsx-D458andD283-Unnamed_106
Caption: Across both lines, the essential genes exploited by BETi were enriched for members of **3**  Supplementary Data 3
Genes (13): IL18, DHFR, PSMC4, PAIP1, POLD2, SLC26A1, RFC4, RBL1, MX2, PRIM1, EIF3G, RPS11, RPA1

Column: 41467_2019_10307_MOESM5_ESM.xlsx-D458andD283-Unnamed_107
Caption: Across both lines, the essential genes exploited by BETi were enriched for members of **3**  Supplementary Data 3
Genes (13): EIF3H, RFC5, PSMC5, SLC26A2, PRIM2, RBL2, POLD3, DNA2, RPS12, IL1A, RPA2, PARN, NCAM1

Column: 41467_2019_10307_MOESM5_ESM.xlsx-D458andD283-Unnamed_108
Caption: Across both lines, the essential genes exploited by BETi were enriched for members of **3**  Supplementary Data 3
Genes (12): RPA3, PATL1, POLD4, PSMC6, NEDD4, SLC26A3, DSN1, IL1B, RPA1, PSMA1, RBX1, EIF3I

Column: 41467_2019_10307_MOESM5_ESM.xlsx-D458andD283-Unnamed_109
Caption: Across both lines, the essential genes exploited by BETi were enriched for members of **3**  Supplementary Data 3
Genes (12): PHAX, NUP107, RPA4, POLE, SFN, SLC26A4, EIF3J, DYNC1H1, PSMD1, IL1R1, RPA2, PSMA2

Column: 41467_2019_10307_MOESM5_ESM.xlsx-D458andD283-Unnamed_110
Caption: Across both lines, the essential genes exploited by BETi were enriched for members of **3**  Supplementary Data 3
Genes (13): DYNC1I2, NUP133, PSMD10, IL1R2, PSMA3, POLE2, RPS13, SLC26A6, SKP1, POM121, RPA3, EIF3K, RPS27A

Column: 41467_2019_10307_MOESM5_ESM.xlsx-D458andD283-Unnamed_111
Caption: Across both lines, the essential genes exploited by BETi were enriched for members of **3**  Supplementary Data 3
Genes (11): SLC26A7, PSMA4, RPS27A, NUP153, DYNLL1, SKP2, PSMD11, PPP1CC, IL1RAP, EIF4A1, PPP2CA

Column: 41467_2019_10307_MOESM5_ESM.xlsx-D458andD283-Unnamed_112
Caption: Across both lines, the essential genes exploited by BETi were enriched for members of **3**  Supplementary Data 3
Genes (12): PSMD12, PPP2R1A, EIF4A2, SMAD2, NUP155, IL1RN, RPS14, PPP2CA, PSMA5, RRM2, SLC26A9, DYRK1A

Column: 41467_2019_10307_MOESM5_ESM.xlsx-D458andD283-Unnamed_113
Caption: Across both lines, the essential genes exploited by BETi were enriched for members of **3**  Supplementary Data 3
Genes (12): SKP1, RPS15, PSMD13, SMAD3, EIF4B, PPP2R2A, E2F1, IL2, NUP188, PSMA6, PPP2CB, SLC27A1

Column: 41467_2019_10307_MOESM5_ESM.xlsx-D458andD283-Unnamed_114
Caption: Across both lines, the essential genes exploited by BETi were enriched for members of **3**  Supplementary Data 3
Genes (12): NUP205, PSMA7, SKP2, PPP2R1A, SMAD4, IL2RA, PRKCA, EIF4E, SLC27A4, PSMD14, E2F2, RPS15A

Column: 41467_2019_10307_MOESM5_ESM.xlsx-D458andD283-Unnamed_115
Caption: Across both lines, the essential genes exploited by BETi were enriched for members of **3**  Supplementary Data 3
Genes (12): PRKCD, PSMD2, PSMA8, NUP210, SLC27A6, EIF4EBP1, SMC1A, UBA52, TFDP1, E2F3, PPP2R1B, IL2RB

Column: 41467_2019_10307_MOESM5_ESM.xlsx-D458andD283-Unnamed_116
Caption: Across both lines, the essential genes exploited by BETi were enriched for members of **3**  Supplementary Data 3
Genes (12): PPP2R5A, WEE1, SMC1B, IL2RG, PRMT5, E2F4, EIF4G1, PSMD3, NUP214, SLC28A1, TK2, PSMB1

Column: 41467_2019_10307_MOESM5_ESM.xlsx-D458andD283-Unnamed_117
Caption: Across both lines, the essential genes exploited by BETi were enriched for members of **3**  Supplementary Data 3
Genes (12): PSMD4, SMC3, PSMA1, NUP35, PSMB10, PPP2R5B, E2F5, TYMS, IL3, EIF4H, SLC28A2, RPS16

Column: 41467_2019_10307_MOESM5_ESM.xlsx-D458andD283-Unnamed_118
Caption: Across both lines, the essential genes exploited by BETi were enriched for members of **3**  Supplementary Data 3
Genes (12): ERCC6L, PSMD5, NUP37, STAG1, PSMB2, PSMA2, UBA52, SLC28A3, RPS17, EIF5, PPP2R5C, IL3RA

Column: 41467_2019_10307_MOESM5_ESM.xlsx-D458andD283-Unnamed_119
Caption: Across both lines, the essential genes exploited by BETi were enriched for members of **3**  Supplementary Data 3
Genes (12): RPS18, PSMD6, WEE1, STAG2, IL5, FBXO5, NUP43, EIF5A, SLC29A1, PSMA3, PSMB3, PPP2R5D

Column: 41467_2019_10307_MOESM5_ESM.xlsx-D458andD283-Unnamed_120
Caption: Across both lines, the essential genes exploited by BETi were enriched for members of **3**  Supplementary Data 3
Genes (10): EIF5A2, IL5RA, SLC29A2, PSMA4, PSMD7, NUP50, TFDP1, FEN1, PPP2R5E, PSMB4

Column: 41467_2019_10307_MOESM5_ESM.xlsx-D458andD283-Unnamed_121
Caption: Across both lines, the essential genes exploited by BETi were enriched for members of **3**  Supplementary Data 3
Genes (10): EIF5B, PSMD8, PRIM1, PSMA5, CEP43, SLC29A3, IL6, NUP54, PSMB5, TFDP2

Column: 41467_2019_10307_MOESM5_ESM.xlsx-D458andD283-Unnamed_122
Caption: Across both lines, the essential genes exploited by BETi were enriched for members of **3**  Supplementary Data 3
Genes (11): SLC29A4, TGFB1, RPS19, PSMD9, IL6R, NUP62, ETF1, PSMB6, PRIM2, GINS1, PSMA6

Column: 41467_2019_10307_MOESM5_ESM.xlsx-D458andD283-Unnamed_123
Caption: Across both lines, the essential genes exploited by BETi were enriched for members of **3**  Supplementary Data 3
Genes (10): PSMA1, PSMB7, NUP85, PSMA7, TGFB2, GINS2, IL6ST, SLC2A1, PSME1, F10

Column: 41467_2019_10307_MOESM5_ESM.xlsx-D458andD283-Unnamed_124
Caption: Across both lines, the essential genes exploited by BETi were enriched for members of **3**  Supplementary Data 3
Genes (11): GINS4, PSMA2, SLC2A10, TGFB3, PSMB8, PSMA8, F2, PSME2, IL7, RPS2, NUP88

Column: 41467_2019_10307_MOESM5_ESM.xlsx-D458andD283-Unnamed_125
Caption: Across both lines, the essential genes exploited by BETi were enriched for members of **3**  Supplementary Data 3
Genes (11): PSMF1, PSMA3, PSMB1, RPS20, NUP93, PSMB9, GMNN, IL7R, SLC2A11, F7, TP53

Column: 41467_2019_10307_MOESM5_ESM.xlsx-D458andD283-Unnamed_126
Caption: Across both lines, the essential genes exploited by BETi were enriched for members of **3**  Supplementary Data 3
Genes (11): F9, PSMA4, PSMC1, NUP58, RB1, GORASP1, RPS21, PSMB10, INPPL1, TTK, SLC2A12

Column: 41467_2019_10307_MOESM5_ESM.xlsx-D458andD283-Unnamed_127
Caption: Across both lines, the essential genes exploited by BETi were enriched for members of **3**  Supplementary Data 3
Genes (11): RPS23, PSMA5, FAM153A, IP6K2, PSMB2, SLC2A13, HAUS2, RBBP4, PSMC2, WEE1, NUP42

Column: 41467_2019_10307_MOESM5_ESM.xlsx-D458andD283-Unnamed_128
Caption: Across both lines, the essential genes exploited by BETi were enriched for members of **3**  Supplementary Data 3
Genes (10): FAU, WEE2, RPS24, IRAK1, PSMC3, SLC2A2, PSMA6, OAS1, PSMB3, HDAC1

Column: 41467_2019_10307_MOESM5_ESM.xlsx-D458andD283-Unnamed_129
Caption: Across both lines, the essential genes exploited by BETi were enriched for members of **3**  Supplementary Data 3
Genes (11): SLC2A3, PSMA7, PSMB4, OAS2, HSP90AA1, RBL1, RPS25, PSMC4, IRAK2, YWHAB, FBXL3

Column: 41467_2019_10307_MOESM5_ESM.xlsx-D458andD283-Unnamed_130
Caption: Across both lines, the essential genes exploited by BETi were enriched for members of **3**  Supplementary Data 3
Genes (11): RBL2, YWHAE, INCENP, PSMC5, IRAK3, FBXL5, RPS26, PSMA8, SLC2A4, PSMB5, OAS3

Column: 41467_2019_10307_MOESM5_ESM.xlsx-D458andD283-Unnamed_131
Caption: Across both lines, the essential genes exploited by BETi were enriched for members of **3**  Supplementary Data 3
Genes (10): OASL, PSMC6, PSMB6, RPA1, ITGB3BP, YWHAG, SLC2A5, IRAK4, PSMB1, FBXO4

Column: 41467_2019_10307_MOESM5_ESM.xlsx-D458andD283-Unnamed_132
Caption: Across both lines, the essential genes exploited by BETi were enriched for members of **3**  Supplementary Data 3
Genes (10): KIF18A, SLC2A6, PSMB7, RPA2, YWHAH, PSMB10, FBXO6, PIAS1, PSMD1, IRF1

Column: 41467_2019_10307_MOESM5_ESM.xlsx-D458andD283-Unnamed_133
Caption: Across both lines, the essential genes exploited by BETi were enriched for members of **3**  Supplementary Data 3
Genes (10): SLC2A7, FBXW2, IRF2, KIF20A, PIN1, PSMB8, YWHAQ, PSMD10, PSMB2, RPA3

Column: 41467_2019_10307_MOESM5_ESM.xlsx-D458andD283-Unnamed_134
Caption: Across both lines, the essential genes exploited by BETi were enriched for members of **3**  Supplementary Data 3
Genes (10): SLC2A8, PLCG1, RPA4, PSMB9, FBXW4, YWHAZ, IRF3, KIF23, PSMB3, PSMD11

Column: 41467_2019_10307_MOESM5_ESM.xlsx-D458andD283-Unnamed_135
Caption: Across both lines, the essential genes exploited by BETi were enriched for members of **3**  Supplementary Data 3
Genes (10): RPS27A, FBXW5, PSMD12, ZBTB17, SLC2A9, IRF4, PSMC1, PML, KIF2A, PSMB4

Column: 41467_2019_10307_MOESM5_ESM.xlsx-D458andD283-Unnamed_136
Caption: Across both lines, the essential genes exploited by BETi were enriched for members of **3**  Supplementary Data 3
Genes (8): POM121, SLC30A1, KIF2B, PSMC2, PSMD13, FBXW7, IRF5, PSMB5

Column: 41467_2019_10307_MOESM5_ESM.xlsx-D458andD283-Unnamed_137
Caption: Across both lines, the essential genes exploited by BETi were enriched for members of **3**  Supplementary Data 3
Genes (9): PPM1B, IRF6, FKBP9, PSMB6, PSMC3, KIF2C, RRM2, PSMD14, SLC30A2

Column: 41467_2019_10307_MOESM5_ESM.xlsx-D458andD283-Unnamed_138
Caption: Across both lines, the essential genes exploited by BETi were enriched for members of **3**  Supplementary Data 3
Genes (10): IRF7, SKP1, PSMC4, PRKCD, FURIN, PSMB7, SLC30A3, KNTC1, RPS27, PSMD2

Column: 41467_2019_10307_MOESM5_ESM.xlsx-D458andD283-Unnamed_139
Caption: Across both lines, the essential genes exploited by BETi were enriched for members of **3**  Supplementary Data 3
Genes (9): RPS27A, IRF8, LIG1, PSMC5, PSMD3, SLC30A5, PSMB8, FUT8, SKP2

Column: 41467_2019_10307_MOESM5_ESM.xlsx-D458andD283-Unnamed_140
Caption: Across both lines, the essential genes exploited by BETi were enriched for members of **3**  Supplementary Data 3
Genes (9): LIN37, PSMD4, TFDP1, SLC30A7, PSMC6, IRF9, PTAFR, PSMB9, TIMM10B

Column: 41467_2019_10307_MOESM5_ESM.xlsx-D458andD283-Unnamed_141
Caption: Across both lines, the essential genes exploited by BETi were enriched for members of **3**  Supplementary Data 3
Genes (10): RPS28, PTPN1, PSMD1, IRS1, PSMC1, LIN52, PSMD5, FXN, TK2, SLC30A8

Column: 41467_2019_10307_MOESM5_ESM.xlsx-D458andD283-Unnamed_142
Caption: Across both lines, the essential genes exploited by BETi were enriched for members of **3**  Supplementary Data 3
Genes (9): IRS2, PTPN2, GALNT1, PSMC2, LIN54, PSMD10, TYMS, SLC31A1, PSMD6

Column: 41467_2019_10307_MOESM5_ESM.xlsx-D458andD283-Unnamed_143
Caption: Across both lines, the essential genes exploited by BETi were enriched for members of **3**  Supplementary Data 3
Genes (9): PSMD11, GALNT10, PTPN6, PSMD7, ISG15, PSMC3, LIN9, SLC32A1, UBA52

Column: 41467_2019_10307_MOESM5_ESM.xlsx-D458andD283-Unnamed_144
Caption: Across both lines, the essential genes exploited by BETi were enriched for members of **3**  Supplementary Data 3
Genes (8): GALNT11, PSMC4, SLC33A1, PSMD8, ISG20, WEE1, PSMD12, RAE1

Column: 41467_2019_10307_MOESM5_ESM.xlsx-D458andD283-Unnamed_145
Caption: Across both lines, the essential genes exploited by BETi were enriched for members of **3**  Supplementary Data 3
Genes (8): JAK1, GALNT12, PSMC5, SLC34A1, RPS29, RANBP2, PSMD13, PSMD9

Column: 41467_2019_10307_MOESM5_ESM.xlsx-D458andD283-Unnamed_146
Caption: Across both lines, the essential genes exploited by BETi were enriched for members of **3**  Supplementary Data 3
Genes (7): PSMD14, RNASEL, SLC34A2, PSME1, GALNT13, JAK2, PSMC6

Column: 41467_2019_10307_MOESM5_ESM.xlsx-D458andD283-Unnamed_147
Caption: Across both lines, the essential genes exploited by BETi were enriched for members of **3**  Supplementary Data 3
Genes (8): JAK3, RPS3, RPS27A, SLC34A3, PSMD1, GALNT14, PSME2, PSMD2

Column: 41467_2019_10307_MOESM5_ESM.xlsx-D458andD283-Unnamed_148
Caption: Across both lines, the essential genes exploited by BETi were enriched for members of **3**  Supplementary Data 3
Genes (7): PSME4, RPS3A, SLC35A1, KPNA1, GALNT2, PSMD10, PSMD3

Column: 41467_2019_10307_MOESM5_ESM.xlsx-D458andD283-Unnamed_149
Caption: Across both lines, the essential genes exploited by BETi were enriched for members of **3**  Supplementary Data 3
Genes (8): GALNT3, PSMD4, SLC35A2, KPNA2, SEH1L, PSMF1, PSMD11, RPS4X

Column: 41467_2019_10307_MOESM5_ESM.xlsx-D458andD283-Unnamed_150
Caption: Across both lines, the essential genes exploited by BETi were enriched for members of **3**  Supplementary Data 3
Genes (8): GALNT5, SLC35A3, PSMD12, RPS4Y1, KPNA3, SOCS1, PSMD5, RAD21

Column: 41467_2019_10307_MOESM5_ESM.xlsx-D458andD283-Unnamed_151
Caption: Across both lines, the essential genes exploited by BETi were enriched for members of **3**  Supplementary Data 3
Genes (8): PSMD6, SOCS3, SLC35B2, KPNA4, PSMD13, RANBP2, RPS5, GALNT6

Column: 41467_2019_10307_MOESM5_ESM.xlsx-D458andD283-Unnamed_152
Caption: Across both lines, the essential genes exploited by BETi were enriched for members of **3**  Supplementary Data 3
Genes (8): PSMD7, PSMD14, RPS6, RANGAP1, SP100, KPNA5, GALNT7, SLC35B4

Column: 41467_2019_10307_MOESM5_ESM.xlsx-D458andD283-Unnamed_153
Caption: Across both lines, the essential genes exploited by BETi were enriched for members of **3**  Supplementary Data 3
Genes (8): KPNB1, RPS7, GALNT8, SLC35C1, RCC2, PSMD8, STAT1, PSMD2

Column: 41467_2019_10307_MOESM5_ESM.xlsx-D458andD283-Unnamed_154
Caption: Across both lines, the essential genes exploited by BETi were enriched for members of **3**  Supplementary Data 3
Genes (8): PSMD9, SLC35D1, RPS8, GALNT9, PSMD3, RPA1, KRAS, STAT2

Column: 41467_2019_10307_MOESM5_ESM.xlsx-D458andD283-Unnamed_155
Caption: Across both lines, the essential genes exploited by BETi were enriched for members of **3**  Supplementary Data 3
Genes (8): PSMD4, RPA2, SLC35D2, SUMO1, PSME1, LCK, MAD1L1, GALNT16

Column: 41467_2019_10307_MOESM5_ESM.xlsx-D458andD283-Unnamed_156
Caption: Across both lines, the essential genes exploited by BETi were enriched for members of **3**  Supplementary Data 3
Genes (8): MAD2L1, PSMD5, PSME2, SLC36A1, RPS9, TPR, GALNT15, RPA3

Column: 41467_2019_10307_MOESM5_ESM.xlsx-D458andD283-Unnamed_157
Caption: Across both lines, the essential genes exploited by BETi were enriched for members of **3**  Supplementary Data 3
Genes (8): PSME4, TRIM25, RPSA, GALNT18, MAPRE1, RPA4, SLC36A2, PSMD6

Column: 41467_2019_10307_MOESM5_ESM.xlsx-D458andD283-Unnamed_158
Caption: Across both lines, the essential genes exploited by BETi were enriched for members of **3**  Supplementary Data 3
Genes (7): RPS27, TYK2, PSMF1, PSMD7, SLC37A4, GALNTL5, MAX

Column: 41467_2019_10307_MOESM5_ESM.xlsx-D458andD283-Unnamed_159
Caption: Across both lines, the essential genes exploited by BETi were enriched for members of **3**  Supplementary Data 3
Genes (7): MCM10, PSMD8, GALNTL6, UBA52, SLC38A1, RAE1, RPS27A

Column: 41467_2019_10307_MOESM5_ESM.xlsx-D458andD283-Unnamed_160
Caption: Across both lines, the essential genes exploited by BETi were enriched for members of **3**  Supplementary Data 3
Genes (8): UBA7, LYN, GANAB, PSMD9, RANBP2, SLC38A2, UBA52, MCM2

Column: 41467_2019_10307_MOESM5_ESM.xlsx-D458andD283-Unnamed_161
Caption: Across both lines, the essential genes exploited by BETi were enriched for members of **3**  Supplementary Data 3
Genes (8): UBE2E1, RBM8A, SLC38A3, GCNT1, MAP2K1, MCM3, SEC13, PSME1

Column: 41467_2019_10307_MOESM5_ESM.xlsx-D458andD283-Unnamed_162
Caption: Across both lines, the essential genes exploited by BETi were enriched for members of **3**  Supplementary Data 3
Genes (8): SLC38A4, GCNT3, UBE2L6, PSME2, MAP2K2, SEH1L, RNPS1, MCM4

Column: 41467_2019_10307_MOESM5_ESM.xlsx-D458andD283-Unnamed_163
Caption: Across both lines, the essential genes exploited by BETi were enriched for members of **3**  Supplementary Data 3
Genes (8): PSME4, SGO1, MAP2K4, UBE2N, RPL10, GCNT4, SLC38A5, MCM5

Column: 41467_2019_10307_MOESM5_ESM.xlsx-D458andD283-Unnamed_164
Caption: Across both lines, the essential genes exploited by BETi were enriched for members of **3**  Supplementary Data 3
Genes (7): USP18, MCM6, PSMF1, SLC39A1, RPL10A, SGO2, MAP2K6

Column: 41467_2019_10307_MOESM5_ESM.xlsx-D458andD283-Unnamed_165
Caption: Across both lines, the essential genes exploited by BETi were enriched for members of **3**  Supplementary Data 3
Genes (7): RAD21, VCAM1, SLC39A10, GFER, MAP3K3, SKA1, MCM7

Column: 41467_2019_10307_MOESM5_ESM.xlsx-D458andD283-Unnamed_166
Caption: Across both lines, the essential genes exploited by BETi were enriched for members of **3**  Supplementary Data 3
Genes (7): SLC39A2, RANBP2, SKA2, MCM8, XAF1, MAP3K7, GFPT2

Column: 41467_2019_10307_MOESM5_ESM.xlsx-D458andD283-Unnamed_167
Caption: Across both lines, the essential genes exploited by BETi were enriched for members of **3**  Supplementary Data 3
Genes (6): GGCX, MIS12, MAP3K8, SLC39A3, RANGAP1, RPL11

Column: 41467_2019_10307_MOESM5_ESM.xlsx-D458andD283-Unnamed_168
Caption: Across both lines, the essential genes exploited by BETi were enriched for members of **3**  Supplementary Data 3
Genes (7): RB1, MAPK1, GMPPA, RPL12, SLC39A4, CENPU, SMC1A

Column: 41467_2019_10307_MOESM5_ESM.xlsx-D458andD283-Unnamed_169
Caption: Across both lines, the essential genes exploited by BETi were enriched for members of **3**  Supplementary Data 3
Genes (6): MAPK3, GMPPB, SMC3, MNAT1, RCC2, SLC39A5

Column: 41467_2019_10307_MOESM5_ESM.xlsx-D458andD283-Unnamed_170
Caption: Across both lines, the essential genes exploited by BETi were enriched for members of **3**  Supplementary Data 3
Genes (7): GNPNAT1, SPC24, MYBL2, SLC39A6, RPL13, MT2A, RFC2

Column: 41467_2019_10307_MOESM5_ESM.xlsx-D458andD283-Unnamed_171
Caption: Across both lines, the essential genes exploited by BETi were enriched for members of **3**  Supplementary Data 3
Genes (7): SLC39A7, MX1, GPAA1, SPC25, RFC3, MYC, RPL13A

Column: 41467_2019_10307_MOESM5_ESM.xlsx-D458andD283-Unnamed_172
Caption: Across both lines, the essential genes exploited by BETi were enriched for members of **3**  Supplementary Data 3
Genes (7): GRPEL1, NDC80, MX2, RFC4, RPL14, SLC39A8, STAG1

Column: 41467_2019_10307_MOESM5_ESM.xlsx-D458andD283-Unnamed_173
Caption: Across both lines, the essential genes exploited by BETi were enriched for members of **3**  Supplementary Data 3
Genes (7): NDEL1, SLC3A1, RFC5, GRPEL2, MYD88, RPL15, STAG2

Column: 41467_2019_10307_MOESM5_ESM.xlsx-D458andD283-Unnamed_174
Caption: Across both lines, the essential genes exploited by BETi were enriched for members of **3**  Supplementary Data 3
Genes (6): NEDD1, RPA1, SLC3A2, NCAM1, GSPT2, TAOK1

Column: 41467_2019_10307_MOESM5_ESM.xlsx-D458andD283-Unnamed_175
Caption: Across both lines, the essential genes exploited by BETi were enriched for members of **3**  Supplementary Data 3
Genes (7): HSCB, NEK2, RPL17, NEDD4, SLC40A1, RPA2, UBA52

Column: 41467_2019_10307_MOESM5_ESM.xlsx-D458andD283-Unnamed_176
Caption: Across both lines, the essential genes exploited by BETi were enriched for members of **3**  Supplementary Data 3
Genes (6): HSPA9, SLC41A1, XPO1, NFKB2, RPA3, NINL

Column: 41467_2019_10307_MOESM5_ESM.xlsx-D458andD283-Unnamed_177
Caption: Across both lines, the essential genes exploited by BETi were enriched for members of **3**  Supplementary Data 3
Genes (6): RPA4, ZW10, HSPD1, NSL1, NOD1, SLC41A2

Column: 41467_2019_10307_MOESM5_ESM.xlsx-D458andD283-Unnamed_178
Caption: Across both lines, the essential genes exploited by BETi were enriched for members of **3**  Supplementary Data 3
Genes (7): ZWILCH, RPS27, SLC43A1, NUDC, RPL18, IDH3G, NOD2

Column: 41467_2019_10307_MOESM5_ESM.xlsx-D458andD283-Unnamed_179
Caption: Across both lines, the essential genes exploited by BETi were enriched for members of **3**  Supplementary Data 3
Genes (7): RPL18A, RPS27A, NUF2, KIF13A, SLC43A2, ZWINT, NRAS

Column: 41467_2019_10307_MOESM5_ESM.xlsx-D458andD283-Unnamed_180
Caption: Across both lines, the essential genes exploited by BETi were enriched for members of **3**  Supplementary Data 3
Genes (5): SLC44A1, RPL19, NUP107, KIFC3, NUMA1

Column: 41467_2019_10307_MOESM5_ESM.xlsx-D458andD283-Unnamed_181
Caption: Across both lines, the essential genes exploited by BETi were enriched for members of **3**  Supplementary Data 3
Genes (5): LDHD, SEC13, SLC44A2, NUP133, NUP107

Column: 41467_2019_10307_MOESM5_ESM.xlsx-D458andD283-Unnamed_182
Caption: Across both lines, the essential genes exploited by BETi were enriched for members of **3**  Supplementary Data 3
Genes (6): SLC44A3, NUP153, RPL21, SEH1L, LMAN1, NUP133

Column: 41467_2019_10307_MOESM5_ESM.xlsx-D458andD283-Unnamed_188
Caption: Across both lines, the essential genes exploited by BETi were enriched for members of **3**  Supplementary Data 3
Genes (5): SLC4A2, SMC1A, RPL22, NUP35, ORC2

Column: 41467_2019_10307_MOESM5_ESM.xlsx-D458andD283-Unnamed_190
Caption: Across both lines, the essential genes exploited by BETi were enriched for members of **3**  Supplementary Data 3
Genes (5): SLC4A4, SPC24, RPL23, NUP43, ORC4

Column: 41467_2019_10307_MOESM5_ESM.xlsx-D458andD283-Unnamed_191
Caption: Across both lines, the essential genes exploited by BETi were enriched for members of **3**  Supplementary Data 3
Genes (5): SPC25, SLC4A5, NUP50, ORC5, RPL23A

Column: 41467_2019_10307_MOESM5_ESM.xlsx-D458andD283-Unnamed_197
Caption: Across both lines, the essential genes exploited by BETi were enriched for members of **3**  Supplementary Data 3
Genes (5): PKMYT1, SLC5A2, ZW10, NUP58, RPL24

Column: 41467_2019_10307_MOESM5_ESM.xlsx-D458andD283-Unnamed_198
Caption: Across both lines, the essential genes exploited by BETi were enriched for members of **3**  Supplementary Data 3
Genes (5): NUP42, PLK1, ZWILCH, SLC5A3, RPL26

Column: 41467_2019_10307_MOESM5_ESM.xlsx-D458andD283-Unnamed_199
Caption: Across both lines, the essential genes exploited by BETi were enriched for members of **3**  Supplementary Data 3
Genes (5): OAS1, ZWINT, RPL26L1, PLK4, SLC5A5

Column: 41467_2019_10307_MOESM5_ESM.xlsx-D458andD283-Unnamed_212
Caption: Across both lines, the essential genes exploited by BETi were enriched for members of **3**  Supplementary Data 3
Genes (5): PIK3R3, RPL32, MAN1A2, SLC6A3, PPP2R1A

Column: 41467_2019_10307_MOESM5_ESM.xlsx-D458andD283-Unnamed_214
Caption: Across both lines, the essential genes exploited by BETi were enriched for members of **3**  Supplementary Data 3
Genes (5): RPL34, MAN1C1, PPP2R2A, SLC6A6, PLCG1

Column: 41467_2019_10307_MOESM5_ESM.xlsx-D458andD283-Unnamed_217
Caption: Across both lines, the essential genes exploited by BETi were enriched for members of **3**  Supplementary Data 3
Genes (5): MCFD2, PPP2R5B, SLC7A1, PPM1B, RPL35

Column: 41467_2019_10307_MOESM5_ESM.xlsx-D458andD283-Unnamed_218
Caption: Across both lines, the essential genes exploited by BETi were enriched for members of **3**  Supplementary Data 3
Genes (5): MGAT1, RPL35A, SLC7A10, PPP2R5C, PRKACB

Column: 41467_2019_10307_MOESM5_ESM.xlsx-D458andD283-Unnamed_219
Caption: Across both lines, the essential genes exploited by BETi were enriched for members of **3**  Supplementary Data 3
Genes (5): PRKCD, RPL36, SLC7A11, MGAT2, PPP2R5D

Column: 41467_2019_10307_MOESM5_ESM.xlsx-D458andD283-Unnamed_220
Caption: Across both lines, the essential genes exploited by BETi were enriched for members of **3**  Supplementary Data 3
Genes (5): PRL, PPP2R5E, RPL36A, MGAT3, SLC7A2

Column: 41467_2019_10307_MOESM5_ESM.xlsx-D458andD283-Unnamed_227
Caption: Across both lines, the essential genes exploited by BETi were enriched for members of **3**  Supplementary Data 3
Genes (5): RPL37, PSMA3, SLC8A1, MPI, PTPN6

Column: 41467_2019_10307_MOESM5_ESM.xlsx-D458andD283-Unnamed_228
Caption: Across both lines, the essential genes exploited by BETi were enriched for members of **3**  Supplementary Data 3
Genes (5): RAE1, PSMA4, SLC8A2, RPL37A, MTX1

Column: 41467_2019_10307_MOESM5_ESM.xlsx-D458andD283-Unnamed_229
Caption: Across both lines, the essential genes exploited by BETi were enriched for members of **3**  Supplementary Data 3
Genes (5): RPL38, SLC8A3, RAF1, PSMA5, MTX2

Column: 41467_2019_10307_MOESM5_ESM.xlsx-D458andD283-Unnamed_230
Caption: Across both lines, the essential genes exploited by BETi were enriched for members of **3**  Supplementary Data 3
Genes (5): MUC12, RANBP2, PSMA6, RPL39, SLC9A1

Column: 41467_2019_10307_MOESM5_ESM.xlsx-D458andD283-Unnamed_231
Caption: Across both lines, the essential genes exploited by BETi were enriched for members of **3**  Supplementary Data 3
Genes (5): PSMA7, MUC13, RPL3L, SLC9A2, RAPGEF1

Column: 41467_2019_10307_MOESM5_ESM.xlsx-D458andD283-Unnamed_232
Caption: Across both lines, the essential genes exploited by BETi were enriched for members of **3**  Supplementary Data 3
Genes (5): MUC15, SLC9A3, RPL4, RBX1, PSMA8

Column: 41467_2019_10307_MOESM5_ESM.xlsx-D458andD283-Unnamed_233
Caption: Across both lines, the essential genes exploited by BETi were enriched for members of **3**  Supplementary Data 3
Genes (5): RELA, SLC9A4, MUC16, PSMB1, RPL41

Column: 41467_2019_10307_MOESM5_ESM.xlsx-D458andD283-Unnamed_234
Caption: Across both lines, the essential genes exploited by BETi were enriched for members of **3**  Supplementary Data 3
Genes (5): SLC9A5, RPL5, RIPK2, MUC17, PSMB10

Column: 41467_2019_10307_MOESM5_ESM.xlsx-D458andD283-Unnamed_236
Caption: Across both lines, the essential genes exploited by BETi were enriched for members of **3**  Supplementary Data 3
Genes (5): PSMB3, MUC2, RPS27A, RPL6, SLC9A7

Column: 41467_2019_10307_MOESM5_ESM.xlsx-D458andD283-Unnamed_238
Caption: Across both lines, the essential genes exploited by BETi were enriched for members of **3**  Supplementary Data 3
Genes (5): RPL7, SLC9A9, SEH1L, PSMB5, MUC3B

Column: 41467_2019_10307_MOESM5_ESM.xlsx-D458andD283-Unnamed_239
Caption: Across both lines, the essential genes exploited by BETi were enriched for members of **3**  Supplementary Data 3
Genes (5): SH2B1, RPL7A, SLCO1A2, PSMB6, MUC4

Column: 41467_2019_10307_MOESM5_ESM.xlsx-D458andD283-Unnamed_242
Caption: Across both lines, the essential genes exploited by BETi were enriched for members of **3**  Supplementary Data 3
Genes (5): SOCS1, RPL8, MUC6, SLCO1C1, PSMB9

Column: 41467_2019_10307_MOESM5_ESM.xlsx-D458andD283-Unnamed_243
Caption: Across both lines, the essential genes exploited by BETi were enriched for members of **3**  Supplementary Data 3
Genes (5): RPL9, SOCS2, SLCO2A1, PSMC1, MUC7

Column: 41467_2019_10307_MOESM5_ESM.xlsx-D458andD283-Unnamed_244
Caption: Across both lines, the essential genes exploited by BETi were enriched for members of **3**  Supplementary Data 3
Genes (5): PSMC2, MUCL1, RPLP0, SLCO2B1, SOCS3

Column: 41467_2019_10307_MOESM5_ESM.xlsx-D458andD283-Unnamed_245
Caption: Across both lines, the essential genes exploited by BETi were enriched for members of **3**  Supplementary Data 3
Genes (5): SLCO3A1, PSMC3, NOP56, RPLP1, SOS1

Column: 41467_2019_10307_MOESM5_ESM.xlsx-D458andD283-Unnamed_246
Caption: Across both lines, the essential genes exploited by BETi were enriched for members of **3**  Supplementary Data 3
Genes (5): SP100, RPLP2, PSMC4, SLCO4A1, PABPC1
